Gene lists read by software from the paper's tables and supplementary files (Rummagene). Names were converted to human gene symbols, whatever the organism studied; row order is not kept.

Genes (4): IL5, ESR1, CXCL8, TNF
Column: 1741-7015-10-6.nxml--Marker_and_Cutpoint

Paper: PMC3331823
